Paper: PMC11612460
Gene lists read by software from the paper's tables and supplementary files (Rummagene). Names were converted to human gene symbols, whatever the organism studied; row order is not kept.

Column: 41598_2024_80946_MOESM1_ESM.docx-0-Gene_name
Genes (11): ABCB1, ABCG2, CYP3A4, FABP2, GAPDH, GP2, HPRT1, LYZ, MUC2, REG4, SLC15A1
